Paper: PMC9705541
Gene lists read by software from the paper's tables and supplementary files (Rummagene). Names were converted to human gene symbols, whatever the organism studied; row order is not kept.

Column: 41467_2022_34162_MOESM9_ESM.xlsx-Fig_3e-gene
Genes (14): TK1, DUSP1, IKZF3, IL1R1, LAIR2, DDIT4, CCR9, CTLA4, FOXP3, CD200, RGS1, TYMS, IL2, LRRC32

Column: 41467_2022_34162_MOESM9_ESM.xlsx-Fig_5a_5b_6a_S_Fig_15a-gene; 41467_2022_34162_MOESM6_ESM.xlsx-DE_contrast_timepoint_per_group-gene
Caption: the cluster-specific differential expression of the mRNA and protein markers (summarised in Supplementary Data **3**)  Supplementary Data 3
Genes (490): ARL4C, TK1, SOCS3, PTPN11, BTG1, LILRB4, IL2RB, EGR1, BAX, CD19, JUNB, TSPAN5, CSF3, CNOT2, CTSH, ANK3, IL1R1, HMGB2, GPR65, IL4, LILRA2, RGS1, ABL2, GLG1, IL18R1, CD40, BANP, OTUD1, CD5, LAT, CTSW, ZBED2, BIRC3, IFIH1, IL6ST, CD226, THEMIS, CXCR4, LRP12, IL15, TNFRSF13C, IL31, LTB, IRF2, GBP4, GFI1, RUNX3, CHI3L2, TLR2, OAS1, BCL6, CD70, IRF3, TNFSF13B, CXCL16, TGFBR3, FOXN3, TYK2, IL13, GZMA, CD74, ID3, NCR3, KIR2DL1, ENPP3, SELPLG, IL1R2, S1PR1, GATA3, CLC, AOAH, TGFB1, TNFSF8, ITGAV, IL6R, F5, NFATC1, LILRB1, C3, TIFA, RAF1, IL5, TRAT1, VSIR, TAGAP, FYN, VPS13C, CFH, CD1C, FOSL1, CXCL10, LCP2, CD6, PYCR1, AIRE, FOXP3, PIM2, FOS, IL17F, BHLHE40, CD274, PPARG, CLEC2D, IL22, JAK1, ZNF165, LAP3, IRF8, FAS, IL18, GHR, PASK, ZFP36L2, TLR9, CXCR5, NFKBIA, DPP4, GIMAP5, IL10RA, FOXO3, CD160, ZBTB16, BCL2L1, OSM, BIN2, B3GNT5, IL12RB1, NOTCH1, IFITM2, TSPAN32, COLQ, FCER1G, CR2, IL27, IL9R, CD38, KIR2DL4, IL15RA, GPR183, KIR3DL1, TNFRSF25, CCL4, IRF4, CD3D, JUN, PDCD1, IER3, PCNA, BCL2, TNFAIP8, FCRL3, DUSP5, TBX21, MKI67, ICOS, ITGAL, TGFB3, XCL2, GEM, LCK, IL33R, PTTG2, CD7, IL26, KLRK1, CARD16, CCR3, SMAD2, MAPK1, KLF5, CD300A, NFATC2, CTSD, GIMAP2, TRPS1, TNFSF13, LGALS3, IL4R, NR4A1, CCL3, FUT4, F2R, NCOR2, SKAP2, ELF1, RASGRP1, CCR5, IL3RA, STAT4, BATF3, SGK1, PFN1, TNFSF14, SLC25A37, ID2, CXCL9, DEXI, AURKB, SOCS2, GZMM, RELA, ICOSLG, ISG15, KAT2B, IKZF4, GBP5, IFNG, ANXA1, YBX3, SLAMF1, S100A10, CD44, VNN2, CCR8, LIF, NFAT5, CD200, CD52, TNFSF10, PTEN, GPR171, IKZF3, C2CD4A, RTKN2, CASP5, ZNF26, ZBTB32, LAMP1, BTLA, B3GAT1, CORO1A, ORMDL3, UBASH3A, LAT2, CD3G, TNFRSF8, ADAM10, ICAM1, FASLG, CD9, ITGB2, IFNGR1, FOXP1, TMUB2, IFITM3, IL2, TXK, NRROS, FOSB, RORC, CXCL8, ITGAM, TSC22D3, CD63, GIMAP7, SIRPG, TNFRSF18, LRRC32, EOMES, SOCS1, CCL20, DDIT4, HAVCR2, PIK3CG, LGALS1, GZMK, HRH4, KLRC1, DIXDC1, SLC38A7, DUSP2, BTG2, LGALS9, CENPC, RARB, FOXB1, IL23A, GNLY, LTA, LAYN, ITGA4, HNF1A, GZMH, PRF1, CCR7, PECAM1, CCL4L2, IL2RG, TGIF1, PTPN6, TNFSF11, HIF1A, CX3CR1, KIT, RBPJ, ATF6B, IL18RAP, FBXO3, TGFBR2, TOX, TNFSF4, FAM174B, LRRN3, KLRD1, BCL2A1, CD48, TGFBI, PDPR, CTLA4, POU2AF1, CSF2, AIM2, STAT5A, PCID2, PIK3IP1, NR4A3, TOP2A, CD24, IFNGR2, CCR2, AREG, CD33, UBE2C, CD69, KLRC4, CD14, CD96, LEF1, RELB, GAPDH, LAMP3, RERE, SOCS4, AFF3, ITK, FNIP2, CCL5, SPP1, TNFRSF4, IRF7, ITGB1, PTPN22, TRIB2, CD3E, FYB1, CCR4, CCL1, ADAM17, ZNF462, KLRC3, GPR18, ZNF683, ANPEP, TYMS, NT5E, DAPP1, KRAS, MYO18A, EGR3, ITGAX, DUSP4, CITED4, PCLAF, CXCR3, KBTBD7, CD27, IL27RA, CCR9, ENTPD1, ITGB7, NCR1, TIGIT, CD28, MYB, DUSP1, PTPN2, ADA, JAZF1, TCF7, CASP3, NAMPT, IRF1, SPOCK2, PDCL3, LAG3, TSHZ2, NCEH1, CCNB1, NFKB1, PTTG1, APOBEC3G, LRRFIP1, ITGA2, CD37, CXCR1, XBP1, CISH, STAT6, ZAP70, SPI1, SELL, IL1B, FABP5, PALLD, LAIR2, LILRA1, ICA1, IL17A, FOXO1, DUSP6, BATF, IL3, LILRB2, SH2B3, JAK3, ZFP36L1, ITGAE, CCR10, AHR, CD8A, IL9, IL10, CCL2, NCAM1, TNFAIP3, CBLB, KLRB1, TNF, RARA, AGPAT4, IL6, MYC, CD80, PMCH, SLC2A3, IL1RN, ANXA5, IER5, IFNA1, HMMR, AKAP11, TNFRSF1B, SOX4, PDIA6, PDIA4, DOCK8, CD40LG, IL25, IRF9, IL23R, BCL11B, PSEN1, FANK1, ZNF292, KLRF1, CXCL13, FLI1, CD2, FBXO22, IL12RB2, CD300LF, LITAF, GZMB, NFKB2, MCM4, CD4, FOSL2, MCM2, NKG7, FCGR3A, STAT1, CD247, IL32, CCR1, CCND2, NFKBIZ, IL12A, SEMA7A, CD8B, NINJ2, PGM1, TAP1, CXCR6, CRTAM, SMAD3, PTGDR2, SNX10, KLRG1, CST7, CD244

Column: 41467_2022_34162_MOESM9_ESM.xlsx-Fig_5c-gene
Genes (28): TYMS, NR4A1, MCM2, CD160, LGALS1, CD48, FCER1G, MKI67, LAIR2, B3GAT1, TOP2A, GZMA, IL12A, TK1, PCNA, HMGB2, LTA, SOCS2, GZMK, NR4A3, JUNB, CCR2, PCLAF, BCL2, LGALS3, AURKB, EGR1, IL1R1

Column: 41467_2022_34162_MOESM9_ESM.xlsx-Fig_6b-gene
Genes (14): LRRN3, RGS1, TNFSF14, TNFAIP3, OAS1, PTGDR2, CISH, GIMAP7, NFKBIA, AREG, DUSP5, FOSL2, BTLA, DUSP2

Column: 41467_2022_34162_MOESM9_ESM.xlsx-S_Fig_15c-gene
Genes (38): ID3, RGS1, NFKBIA, COLQ, PTGDR2, DUSP2, CX3CR1, CRTAM, STAT1, CISH, TAGAP, NFKBIZ, TNFAIP3, FOSL2, IL32, TNFSF14, SOX4, ZBTB16, CXCR4, DDIT4, CD40LG, SGK1, TGFBR3, OAS1, DUSP5, OTUD1, GIMAP7, GIMAP5, CCL5, CXCR1, BTG2, DUSP4, AREG, OSM, EOMES, SLC2A3, MYC, TNFSF10

Column: 41467_2022_34162_MOESM5_ESM.xlsx-Supplementary_Table_2-Supplementary_Data_2_Targeted_mRNA_protein_AbSeq_and_FACS_immunostaining_panels_used_in_this_study
Caption: which enables the parallel quantification of specific mRNA and cell-surface proteins (AbSeq) in each cell**2**  Supplementary Data 2
Genes (526): KLRC4, AOAH, IFNA1, TNFAIP3, NCR3, FCER1G, TGFBI, FOSB, PIM2, ITGB1, IER5, FUT4, GAPDH, KRAS, CNOT2, FOSL2, BANP, IL9R, KIR2DL4, STAT4, BATF, LAG3, ZBTB16, GATA3, CXCR1, ICA1, BIRC3, PTEN, LILRB2, LGALS1, CD33, IL10, CD244, ITGAV, STAT5A, CASP3, TNFSF4, NR3C1, IL22, GHR, MAPK1, PDIA6, PTTG2, CD6, KLRG1, ZNF26, ID3, ID2, ZEB2, TNFSF10, SLC25A37, TYK2, CCR9, IL2RA, IL23A, TARP, CD28, IL27, HLA-DRB3, CD300LF, ELF1, ARL4C, DDIT4, IL6ST, IL18, CD160, PMCH, NOTCH1, TYMS, CXCR4, TOX, CD9, STAT3, CCR3, ENPP3, IL5, F2R, GZMH, IL4, TNFRSF9, PGM1, SIRPG, SMAD3, HRH4, SH2B3, YBX3, GIMAP7, CD40LG, CD69, FOXN3, ICOS, SOCS2, ADA, PTPN6, CD247, IL12RB2, KIT, TNFSF13B, SNX10, FABP5, PRDM1, CCL2, GIMAP2, GNLY, STAT1, JUN, IL2RB, CD24, SGK1, IL10RA, LAP3, IL18RAP, RARB, IL2, TIGIT, TNF, OTUD1, TNFRSF4, NT5E, IL32, CD70, KLRC1, TOP2A, LEF1, MCM2, KLRK1, ZAP70, TIFA, TSHZ2, JAK1, CCL1, IL1R1, TNFSF14, NFKB2, XBP1, CD2, BTG2, SOCS4, ZBED2, GPR171, TNFRSF8, SPP1, CD74, CD38, SOCS3, IL17A, CCR5, CHI3L2, HAVCR2, IL4R, CXCL10, CCR1, IKZF4, DUSP1, CXCL16, FBXO22, NFKBIZ, AHR, POU2AF1, CD44, PYCR1, CCL4L2, RBMS1, IL1R2, TGFB3, ISG15, LTB, EGR3, KLRF1, VSIR, GZMK, CSF3, CR2, IKZF2, CD226, LGALS3, ITGB2, IL7R, RUNX3, B3GNT5, ZNF165, FOXB1, TRPS1, FANK1, KLF3, CST7, PDCD1, LILRA2, GPR65, TGFBR3, LAYN, IL15RA, FASLG, RUNX1, CXCL8, CD8A, IL1RN, CCND2, CARD16, CCR10, PDIA4, CD300A, AFF3, NFAT5, SLC38A7, RASGRP1, PTPN22, TGFBR2, KBTBD7, JAK3, IL9, SLC2A3, PASK, STAT6, TSC22D3, CCR6, LAMP3, OAS1, TNFRSF1B, LGALS9, UBE2C, TNFSF8, PALLD, IFITM2, IL31, TXK, PCID2, LILRB4, ICOSLG, PTPN11, IKZF1, C2CD4A, LCK, ABL2, NINJ2, CD4, CD8B, CRTAM, GPR183, IL6, TAP1, SMAD2, OSM, NFKB1, LAIR2, ENTPD1, TNFAIP8, PECAM1, IRF9, TRIB2, CLC, CTSW, ZBTB32, TRAT1, LRP12, PTPN2, CD63, AKAP11, IL21, AREG, CD37, PIK3IP1, GIMAP5, CCL20, DUSP2, IL12A, CD3G, BACH2, CD3E, IRF4, CD200, FOXP1, APOBEC3G, NCOR2, ZFP36L2, MYB, BCL2, HNF1A, TGFB1, TSPAN32, KAT2B, VPS13C, RELA, NCR1, ZFP36L1, CFH, GBP4, IKZF3, TK1, SLAMF1, LAT, FNIP2, MKI67, DUSP4, HLA-DMA, LAT2, F5, LRRFIP1, KIR3DL1, EGR1, POU2F2, CTSH, GZMB, LRRN3, CD5, XCL2, GEM, PDCL3, HLA-DQA1, GBP5, TAGAP, ORMDL3, CTLA4, ZNF292, AIM2, TCF7, GLG1, RAF1, TGIF1, AKAP12, CCL4, HIF1A, GLIS3, PFN1, TNFSF11, RAB27A, CXCL9, IRF1, CD80, LITAF, MYC, S100A10, COLQ, IRF8, ANPEP, IFNGR2, GZMM, SOX4, CD96, FOS, HLA-DPB1, FCGR3A, BATF3, PTTG1, FAM174B, CLEC2D, NR4A3, CASP5, FOXO3, REL, IFITM3, IRF7, BTLA, MCM4, PTGDR2, IL1B, FBXO3, IRF2, BCL2A1, BCL2L1, CD14, CXCR6, NAMPT, FCRL3, IL18R1, RGS1, CCR8, DIXDC1, ICAM1, HLA-C, CXCL13, RELB, TNFSF13, BHLHE40, CENPC, ATF6B, CD40, IL25, LTA, IL3RA, TNFRSF25, IFIH1, NCEH1, DPP4, IL17F, NKG7, IFNGR1, FOXP3, PPARG, ANK3, RORC, MYO18A, EOMES, CORO1A, JUNB, CD1C, CD48, IL26, NFATC2, CD7, AIRE, LILRA1, B3GAT1, HMGB2, TNFRSF18, SKAP2, SPOCK2, IRF3, SEMA7A, ITGB7, CXCR3, PDPR, TBX21, TLR2, KLRC3, PCLAF, GZMA, CD86, IFNG, CCNB1, CCR4, GPR18, RORA, CITED4, IL33R, CCL5, TSPAN5, FLI1, TMUB2, HLA-DQB1, TNFRSF13C, IL27RA, JAZF1, IL2RG, RERE, ZNF683, KLF5, LCP2, PCNA, KLRD1, NFKBIA, FOSL1, CSF2, FYB1, DEXI, ITGAM, BIN2, PSEN1, VNN2, AGPAT4, DUSP5, UBASH3A, GFI1, DAPP1, CD3D, FYN, FOXO1, SATB1, PIK3CG, ITGA4, HLA-DMB, NRROS, RTKN2, HMMR, BTG1, CD52, THEMIS, CD27, NFATC1, XCL1, IL15, IL13, CCR7, ANXA5, IL3, KLRB1, ITGAE, ITK, RBPJ, ADAM17, IL23R, CX3CR1, ITGAL, IL12RB1, KIR2DL1, SELL, C3, ZNF462, DUSP6, SELPLG, ITGA2, NCAM1, BCL11B, CBLB, BAX, LRRC32, TLR9, CXCR5, ITGAX, CTSD, CCR2, BCL6, IER3, LILRB1, DOCK8, ANXA1, CCL3, IL6R, S1PR1, RARA, AURKB, LIF, LAMP1, SPI1, ADAM10, CD19, CISH, CD274, MAF, FAS, NR4A1, HLA-A, HLA-DRA, PRF1, SOCS1, HLA-DPA1

Column: 41467_2022_34162_MOESM5_ESM.xlsx-Supplementary_Table_2-Unnamed_7
Caption: which enables the parallel quantification of specific mRNA and cell-surface proteins (AbSeq) in each cell**2**  Supplementary Data 2
Genes (11): NCAM1, CXCR4, CD8A, CCR5, CXCR3, IL7R, SELL, CXCR5, CD19, CD4, ICOS

Column: 41467_2022_34162_MOESM5_ESM.xlsx-Supplementary_Table_2-Unnamed_25
Caption: which enables the parallel quantification of specific mRNA and cell-surface proteins (AbSeq) in each cell**2**  Supplementary Data 2
Genes (10): CD27, IL6R, FOXP3, CD8A, IL7R, CD4, NCAM1, TIGIT, KLRB1, IKZF2

Column: 41467_2022_34162_MOESM7_ESM.xlsx-loading_scores-Unnamed_0; 41467_2022_34162_MOESM7_ESM.xlsx-PIP-Unnamed_0
Caption: the Benjamini-Hochberg FDR correction was applied after pooling all resulting P values (Supplementary Data **4**)  Supplementary Data 4
Genes (472): RUNX3, KLRG1, CCL4, ITGAM, TNFSF14, IRF9, HIF1A, TGFBR3, PTGDR2, PIK3CG, RBPJ, TGFBR2, ITGB1, APOBEC3G, TNFSF11, ZNF26, TK1, TGFBI, CBLB, SELL, CD300LF, TLR9, OTUD1, FOS, CR2, FBXO3, CD33, CD3G, IFIH1, PCNA, CCL1, CTSW, PDCD1, STAT5A, TIFA, NINJ2, JAZF1, SGK1, KLRD1, DUSP1, ITK, CD5, SH2B3, SLC2A3, SIRPG, IFNG, FCRL3, AKAP11, BCL11B, LGALS9, TYK2, BIN2, PGM1, CD27, LTB, IRF7, MYC, HRH4, NR4A3, KIT, CD14, AFF3, CX3CR1, RASGRP1, NFATC1, LEF1, RGS1, CTLA4, EGR1, JUNB, MKI67, FOXN3, CD38, CCL20, CD6, ATF6B, KBTBD7, DDIT4, SEMA7A, ELF1, CD244, TSPAN32, CLEC2D, TNFRSF8, ITGAV, FOSB, KLRF1, IRF4, SOCS2, NFKB1, CENPC, LRRC32, IL9R, B3GNT5, ZBED2, PTPN11, GZMA, ZAP70, SMAD3, NT5E, IL5, GZMH, MAPK1, CD3D, F5, ADA, FASLG, NCR3, SOCS4, TGFB1, C3, IL33R, EGR3, IL2, AHR, NFKB2, BCL2L1, BANP, RELB, CD44, CCR10, LILRB1, BCL2, IL4R, PDIA4, STAT4, LIF, BTLA, ISG15, PMCH, TAP1, KAT2B, NFATC2, ID3, FCGR3A, COLQ, S1PR1, SLC38A7, IL10RA, IL1R2, CD28, ICOSLG, TRIB2, TNFRSF18, HAVCR2, SNX10, CXCR4, GIMAP5, AOAH, BCL2A1, SPOCK2, TRPS1, PPARG, HLA-DMA, AURKB, LGALS3, GAPDH, IL18, GZMB, CD3E, HLA-DRB3, PDIA6, TAGAP, BIRC3, PDCL3, UBASH3A, TLR2, LRP12, GIMAP2, PCID2, STAT1, IL2RG, IL15, CD7, IL23R, SOCS3, FLI1, BATF, CXCL8, TNFRSF13C, PRF1, ITGB2, CD40, GNLY, CD2, HLA-A, GIMAP7, TNFSF8, LCK, VNN2, CLC, TNFSF4, PTTG1, FAM174B, TSHZ2, LAT2, NOTCH1, CSF2, DEXI, IL1RN, LAYN, FYN, TNF, BATF3, KLRC4, HMMR, UBE2C, SOCS1, ADAM10, CXCL16, YBX3, ITGAL, ICA1, RARA, SLAMF1, CD52, TCF7, DAPP1, RELA, CD9, IL1R1, LGALS1, CCR2, PTPN2, TRAT1, IL2RB, GPR65, CARD16, CD160, FANK1, TGFB3, JAK3, AIM2, HLA-C, LAIR2, TBX21, NAMPT, LILRA2, ZNF462, IL6, PTPN6, XCL2, CFH, PYCR1, CXCR1, MYO18A, TGIF1, IFNGR1, PIM2, CCR3, CCR1, ZNF292, FAS, NCR1, CCR4, ORMDL3, ANXA5, NCOR2, PIK3IP1, OSM, IL13, CCR7, ABL2, DOCK8, FABP5, ZFP36L1, CHI3L2, ITGAE, GFI1, GATA3, CST7, ZBTB16, BAX, TNFSF13, SKAP2, KIR3DL1, FBXO22, CISH, CCL4L2, TYMS, TOX, CCR5, LRRN3, CD4, LTA, CD40LG, NRROS, SMAD2, CORO1A, PDPR, CD8B, IL32, FOXO3, BTG1, ENPP3, AGPAT4, DIXDC1, FOXP1, PTPN22, PTEN, KIR2DL4, BTG2, ITGB7, PECAM1, KLRK1, IL18R1, CD80, ADAM17, PALLD, ARL4C, DUSP4, RORC, IKZF4, ITGA2, SLC25A37, CXCR6, LCP2, SELPLG, KRAS, ZNF683, CRTAM, RTKN2, TNFRSF4, ANXA1, KIR2DL1, FYB1, IRF2, RERE, CD37, IL10, TNFRSF1B, ZNF165, AREG, CD274, HLA-DRA, IL3RA, ZFP36L2, IL4, CTSH, CTSD, ICAM1, IL12RB2, CD300A, IL12RB1, MCM4, JUN, CCL3, GPR171, TSPAN5, TIGIT, CCR9, CCR8, SOX4, NFKBIZ, CD24, LAMP1, ENTPD1, CXCR5, ICOS, XBP1, IL3, CD70, CD247, ITGAX, DUSP6, FOXP3, GBP5, NCAM1, IL23A, LITAF, S100A10, GZMM, HLA-DQA1, CCNB1, GEM, ZBTB32, IRF8, CXCR3, IL6ST, NR4A1, CD8A, IFITM3, FOSL1, IL15RA, STAT6, BHLHE40, CD48, KLRB1, NKG7, HLA-DMB, IER3, LAT, CASP3, TNFSF13B, IFNGR2, CD69, NCEH1, POU2AF1, IL18RAP, TSC22D3, IER5, PFN1, IL6R, LAG3, IL22, B3GAT1, KLF5, FNIP2, DUSP5, KLRC3, IFITM2, GLG1, GPR183, TOP2A, F2R, ID2, IRF1, CD96, IKZF3, LAP3, FUT4, CCND2, GBP4, JAK1, CD226, IL26, NFAT5, DUSP2, FOSL2, CCL5, HLA-DPA1, VSIR, RAF1, CD200, BCL6, OAS1, PTTG2, MYB, IRF3, LRRFIP1, ANK3, MCM2, EOMES, DPP4, FOXO1, CD74, GPR18, IL12A, NFKBIA, CD63, TNFSF10, VPS13C, IL17F, GZMK, IL31, PASK, PSEN1, THEMIS, IL27RA, HLA-DPB1, TNFAIP3, KLRC1, TNFAIP8, ITGA4, FCER1G, HMGB2, LAMP3, CNOT2, TMUB2, TNFRSF25, PCLAF, TXK
